Source: Rummagene, which extracts columns of genes from supplementary tables. Genes are given as human symbols even where the study used another organism, and not in the table's order.

Genes (12): SNX1 SNX10 SNX11 SNX17 SNX19 SNX25 SNX27 SNX3 SNX31 SNX4 SNX5 SNX9
Column: v1.xml-Table_1-Isoform

Genes (5): SNX1 SNX10 SNX19 SNX5 SNX9
Column: v1.xml-Table_2-SNX_isoform

Paper: PMC9149145
